Paper: PMC4260727
Source: Rummagene, which extracts columns of genes from supplementary tables. Genes are given as human symbols even where the study used another organism, and not in the table's order.

Column: cddis2014469a.nxml--Ensemble_ID
Caption: genes were found to be upregulated by myxothiazol in the absence of p53 activation (**Table 2**)  Differential expression of known transcriptional targets of ATF4 (except those listed in the Table 1) from the lists of genes upregulated by mitochondrial ETC complex III inhibition in the absence of p53 activation (presented in Tables S1 and S2). HCT116 cells were treated with myxothiazol for 5 h (M5), 13 h (M13), 17 h (M17) and for 13 h in the presence of uridine (MU13)ENSG00000151012ENSG00000139514ENSG00000196517ENSG00000134294ENSG00000105281ENSG00000103257ENSG00000090861ENSG00000166986ENSG00000031698ENSG00000106105ENSG00000134684ENSG00000136628ENSG00000162344ENSG00000168209ENSG00000140044ENSG00000116761ENSG00000173812ENSG00000187840ENSG00000113739ENSG00000001084ENSG00000135069ENSG00000145362ENSG00000136826ENSG00000144468ENSG00000184575ENSG00000135842ENSG00000166123ENSG00000116584ENSG00000165175ENSG00000172432
Genes (30): MID1IP1, ANK2, FGF19, CTH, SLC38A2, MARS1, STC2, GCLC, JDP2, XPOT, SLC6A9, SLC7A1, SLC1A5, AARS1, DDIT4, GTPBP2, RHBDD1, SLC7A11, KLF4, NIBAN1, SARS1, EIF1, GPT2, EIF4EBP1, GARS1, PSAT1, ARHGEF2, YARS1, EPRS1, SLC7A5
